Gene lists read by software from the paper's tables and supplementary files (Rummagene). Names were converted to human gene symbols, whatever the organism studied; row order is not kept.

Genes (1768): KCNJ16, RXFP2, GPR25, FXYD5, OR1S2, GPR26, SBK1, OR6C4, ATR, GPBAR1, OPRL1, GUCY2F, IRAK1, KCNH6, EFNA1, SCN11A, RYR3, OR10A6, SCN9A, OR13C4, OR8J1, QRFPR, PKDREJ, GABRG1, CDK20, GAK, OR4E1, FZD9, ADGRG4, NLK, NEK10, APLNR, TAAR5, KCNK1, GPR148, TAS2R13, OR4Q2, CACNA1C, OR9A4, AK8, LRRK1, STRADB, OR10G3, GPR158, OR2T3, OR52N2, PIP4K2C, RIPK1, S1PR2, CHRNB2, PTGER4, ROR1, NPFFR1, AURKA, TMC2, SCN1A, UHMK1, OR4K3, GPR139, TRPC7, S1PR4, RYR2, OR2F1, PCK2, GALK1, OR10AD1, GALR3, VN1R1, GPR22, ADGRA2, PKN1, ROS1, OR14K1, TRPM5, OR51T1, RGR, OR2H2, ADRB2, AK3, MAPK7, ACVRL1, OR12D3, DCK, KCNMB1, GPRC5B, MRGPRF, CACNA1E, KCNJ12, JAK2, OR2Y1, STK35, GRIK2, OR6T1, FPR2, CDKL2, GPR63, PRAG1, LPAR1, OR9G9, SIK3, OR5D13, POMK, PRKCH, ALPK3, PKD1L2, PAK5, LTB4R2, OR5J2, GPR83, OR2AJ1, OPN1LW, CLCN1, PKD1L1, FZD2, KCNA7, PTGFR, TRPV2, CSNK1E, MAP3K20, OR4C11, ETNK2, GRIK1, GRK5, HKDC1, OR11A1, OR5A1, MCOLN3, PTGER2, CDK12, TYRO3, TAS2R19, STK40, OR52E2, RPS6KA2, KCNK7, GUCY2C, TAS2R4, CXCR5, CLCA1, OR4D9, VRK2, CACNB3, SCNN1A, STK4, TAS2R5, CALHM6, FES, OR2T8, TRIB2, JAK1, OR1K1, TAS2R50, MAST2, STK38L, ADGRG2, OR9A2, HASPIN, PHKG1, GABRB1, MERTK, CHRM5, HTR1B, PTK2B, FGFR4, PASK, STK17B, OR3A2, LATS2, STK26, CCR9, FZD1, KCNF1, BTK, KCNK10, OR6C1, OR10A3, OR5L2, TAS2R39, OR2A14, CMKLR1, OR8H2, OR11H12, NPR2, KCNQ5, TRPC6, TAS2R42, TMEM38B, MYLK, OR52E5, DAPK3, CLK4, OR51E1, RIPK3, CKM, GPR78, OPRK1, PTK2, MYLK4, EIF2AK4, TAS2R46, PANX2, OR52J3, OR6C3, CCR2, DYRK1A, ADORA1, GRPR, MAP2K7, OR4F3, CXCR3, NTSR1, P2RY4, KCND2, TAF1, FASTK, DMPK, OR2L3, MAPK8, PTH2R, MAP4K4, KCNS1, GPHRA, FGFR1, CACNA1B, CDC42BPB, DCLK2, OPN1SW, OR8G5, SPEG, OR4K1, ADK, NMUR2, CHRM2, P2RY2, DYRK3, TRPM3, OR2A4, OR8H1, OR8D1, ADRA1B, TAS2R3, TRPM7, OR51G1, SGK2, CACNA1H, EPHA5, PLK2, OR8D4, LPAR3, OR4D10, OR2V1, PAK1, TNK2, KCNE4, HCRTR1, DDR1, EEF2K, MRGPRG, KCNH1, BUB1B, MAP2K5, DYRK1B, KCNK3, NPY2R, TGFBR2, FSHR, PFKFB1, PIM3, KCNA5, PROKR1, MAP3K14, OR2W1, OR5K3, OR6C75, TMC1, OR8B3, GPR137, PANK2, MAP2K2, FZD8, TAS2R41, PRKCD, GPR42, LTB4R, OXER1, DAPK1, HIPK3, OR14J1, OR1F1, TPCN2, MAPK6, KCNC3, AK6, OR52M1, GLYCTK, KCND1, RXFP4, PRKD3, EIF2AK1, OR8B2, PRP4K, ORAI1, GUCY2D, CACNG8, INSRR, TRIO, PSKH2, PIP5K1A, P2RY11, OR4K14, GK3, P2RX6, CMKLR2, TTBK1, PRKCQ, PANK4, OR4N2, GPRC5A, GRIN3A, MRGPRX4, TRPM8, NEK3, MAP3K15, MRGPRX1, OR2K2, PTH1R, PHKA1, GPR15, OR6N1, STK33, KCNA1, ADGRV1, OR6J1, OR11H4, OR7G1, OR9Q2, PRLHR, PLLP, OR5K2, KCNG3, OR2A12, ITPK1, TXK, OR6A2, CDK7, CKB, OR10G4, KCNK18, FN3KRP, TSSK2, TAOK2, TRIB1, OR6C68, NMUR1, KCNAB3, CSNK2A3, GRM5, CXCR1, OR2AT4, CCR8, CAMK1G, SGK3, CACNA2D1, PDK2, GABRE, OR52W1, BMP2K, CCKBR, TBK1, GPR150, MOS, DAPK2, CACNA2D2, MLKL, PDK1, OBSCN, NUAK2, MC2R, GRM1, GPR149, CSNK2B, CCKAR, OR6Y1, OR51G2, GABRQ, ARAF, LTK, OR51M1, ADGRB1, CHEK1, KCNK17, CSNK2A2, SBK2, TBXA2R, OR52R1, OR2L2, PSKH1, CNGA4, OR51S1, HCAR3, CDKL3, PHKA2, OR7A17, OR8K1, KCNJ5, OR14C36, ACVR1, MKNK2, OR2AG2, TAS2R16, HTR3E, TMEM37, FN3K, OR51A2, OR8U8, HCN2, MRGPRE, OR2AE1, CIT, OR14L1, OR4C13, PGK2, STYK1, GRK1, MARK3, LPAR2, OR14I1, OR13H1, CLIC5, NMBR, CCR6, OR2C1, ITPR1, OR8K3, CHRM4, CHRM3, PRKCE, ADGRG6, OR51B5, OR2B11, OR2T29, OR5AU1, MST1R, SCN10A, OR2A1, GPR88, GABRB3, TTBK2, OR56B2, OR4A16, NMRK2, KCNK5, WNK3, OR1J1, GPR18, CHRNE, FZD3, LPAR4, ULK2, KCNC2, RYK, PEAK1, OR10K1, MRGPRX2, UCK2, CXCR4, ITPKB, OR10AC1, EPHA2, SCTR, OR5H6, VIPR1, SCYL2, RBKS, KCNJ3, GRM8, OR10W1, PTK6, STK24, MKNK1, TEK, GPR141, KCNMB3, TAS2R7, GABRR1, DSTYK, OR2AK2, GABRR3, LYN, ANO6, ULK4, AXL, PDK3, RIOK3, HTR1E, CHRNB1, PIM1, TTYH2, TSHR, PRKACB, GPR55, OR4M2, WNK4, STK16, PFKM, HTR1A, WEE2, NADK2, STK3, OR2Z1, CCR5, GPR61, SRPK1, OR4D1, CNGB3, CCR7, P2RX3, KCNAB1, OR1C1, RXFP1, OR5D14, CACNG3, OR10J4, OR6C76, KCNU1, GRIK5, MYO3A, BLK, KCNK2, LGR5, KCNJ13, OR4C5, OR5P3, DDR2, RIOK1, GPR62, GPR161, OR4C45, CHUK, OR7A5, CHRM1, CLCN3, CCRL2, OR5M10, SLC26A6, OR52E1, OR4N5, ITK, MINK1, OR52I2, SIK1, CAMK2B, CDKL4, CDKL5, OR51B6, GRIN2C, OR10G6, SLC26A1, CHRNA2, FZD5, OR5B21, HK2, OR51D1, BEST4, OR1L4, GLRB, ERBB3, OR5H15, TLK2, TRPA1, ALK, OR10H2, CLIC6, OR2B8, PRKAA2, OR5D16, OR1M1, GPR173, OR2A5, OR10Q1, PI4K2A, TSSK1B, GPR32, BRAF, FGFR2, MAST4, CAMK2G, BCKDK, MARK2, CHRNA7, OR51I2, NADK, MAK, PKD2L2, CACNA2D3, VRK1, MAP3K19, SCNN1G, OR6V1, OPRM1, GRID1, GPR12, OR2S2, OR51B2, OR7D4, PTGIR, JAK3, OR13D1, TTYH1, OR2T34, TYK2, SSTR4, PRPS1L1, F2RL1, OR1L1, GABRB2, OR2G3, OR4A47, RRH, KCNQ1, LPAR6, CATSPER1, CAMK1, AK2, CLCA2, OR2M5, FLT4, OR2B3, S1PR3, MASTL, CELSR1, TSSK6, TAS2R14, PRKACA, EPHB4, GRIN2B, KCNIP1, IPMK, OPN4, GPR34, OR8A1, HRH4, OR4S2, TRPC4, AK5, P2RY6, GPR84, OR2G2, GPR143, KCNJ9, OR52N1, GABRA6, TRPV6, TLK1, LATS1, ADGRL3, ADGRA3, BDKRB2, BEST1, OR5AK2, SNRK, PRKD1, OR2D2, VN1R5, NTRK3, PLK4, KCNH7, CYSLTR1, BMPR1B, NRBP2, TAS2R10, GRK7, PRKDC, TACR2, OR13J1, PIK3R1, MCOLN1, OR56A5, CDK2, OR52N4, MLNR, CACNG4, WNK1, RPS6KA3, GPR65, OR2J2, PKN2, OR51B4, TESK1, TNK1, TRPV5, ABL2, KCNJ14, CLCA4, MAP3K2, OR2T33, PIEZO1, EPHA3, OR2A25, AGTR2, KIT, TRHR, PDK4, CACNA1D, SCYL1, OR11H7, ADGRE1, OR5AL1, OR56A3, CILK1, HIPK4, ANO1, OR9I1, MAP3K9, EPHA10, C5AR1, MAPK12, OR2T7, GCK, GPR82, OR1J2, CALHM2, OR4C46, MELK, OR4C15, AKT2, KCNA4, HCN3, AK1, PI4KB, TRIB3, KCNT1, CDK15, OR10T2, STK39, TAB1, FPR3, MCHR2, OR10A5, KCNJ11, TAS2R43, KCNMB4, OR5B12, CACNG6, EIF2AK3, GRM3, OR5T1, CATSPER4, KCNK12, OR4K17, CLIC2, TRPV4, MCU, MTOR, GABRA5, CALHM4, CLK2, MC5R, TSSK3, CDK14, MC3R, OR2A7, OR6F1, MAP3K21, FZD10, CDK10, GPR33, LGR6, AK9, ADGRB3, NUAK1, MAST1, HCN1, EIF2AK2, NPBWR1, DYRK4, PTK7, TRPV1, PTGDR, OXTR, OR1G1, PIEZO2, TMEM38A, OR8U9, GALK2, KCNH2, CSNK1D, MYO3B, PIK3CD, ADGRG5, GIPR, GABRA1, TEX14, ADRA2C, FXYD7, OR10K2, STK10, HTR1D, MC1R, MAP4K5, OR1A2, SCNN1B, GPR52, PHKG2, MAP3K10, ANKK1, ADCK1, VN1R2, OR4B1, OR6C74, OR2T1, OR7G3, MRGPRD, KCNK13, DRD2, SCN4A, PKLR, MAPK3, DGKQ, CDK8, OR9G1, HRH2, OR10Z1, CERK, LMTK2, GPR68, OR4D11, FLT3, MATK, PGK1, RPS6KL1, NEK1, TGFBR1, CDK4, OR56A1, OR5V1, PIK3C2G, KCNQ2, PFKFB3, BRS3, PANX1, GPR4, ADCK2, GRM2, RAF1, OR2M4, NME2, CLCN6, PRKCA, OR6C70, P2RY12, EPHA4, NME6, OR13F1, OR5T2, GPR17, OR4C16, TAAR2, GRM7, OR4D5, SIK2, OR10J1, ZACN, NPY1R, OR2L5, PRKG1, CKMT1A, TTK, OR51Q1, TMEM63C, IRAK3, PKMYT1, GPR39, GRK2, GPR174, ADCK5, ADGRG3, MTNR1A, TMEM63A, TPCN1, TRPV3, KCNIP2, CHEK2, NEK7, CELSR2, PTAFR, OR5AR1, CCR4, GPR176, P2RX1, SCN5A, KCNA2, EPHB1, CLK3, GPR151, OR1D5, HTR1F, OR2T5, HTR6, NPSR1, TMC4, OR8B4, OR10A2, GRM6, FFAR2, OR8H3, OR8U3, ADGRB2, MAP2K4, EGFR, OR4S1, OR9G4, GRIA4, MAP3K3, MCHR1, OXGR1, OR10H3, GHRHR, CRHR1, CACNG2, OR2T11, ADRA2A, MAP3K8, GPR101, CDC42BPA, CDK18, FLT1, GPR152, MAPKAPK3, TACR1, ADGRE3, AVPR1A, P2RX2, GPR50, KCNH5, OR8D2, PKD1L3, OR6Q1, OR5A2, OR8J3, ANO2, OR8I2, IRAK4, STRADA, CACNB2, LRRK2, LRRC38, SRPK2, SRMS, F2RL2, GPHRB, PIP4K2B, MAPK10, ACVR2A, GK, FPR1, OR6K6, MAPK1, PRKAG1, ADRA1A, OR7A10, HTR5A, EPHA1, OR4X1, OR6N2, HTR3C, OR5AC2, CDKL1, OPRD1, CCR1, PIP5K1C, SPHK2, AAK1, OR5M3, NPY4R, ASIC2, MAP3K4, CAMKK2, MAP4K1, ACVR1B, STK25, OR51I1, KCNK15, HTR3B, ADGRF4, CACNA2D4, IDNK, OR1I1, IP6K2, HCK, CSNK1G1, BRSK2, KSR2, OR2T35, OR1B1, OR2M7, EPHB3, SGK1, OR6S1, LIMK2, AKT1, NALCN, FXYD6, TMC7, OR5I1, OR5T3, OR5W2, CXCR6, CLCNKB, IGF1R, OR52K1, GRK6, ADGRE5, ADGRG1, OR10A7, HK1, GRIA1, WEE1, GPR183, XYLB, PAN3, PANK3, OR13C5, ACKR5, HTR4, GLRA3, KCNG4, PDGFRA, HCAR1, OR1N2, PIP4K2A, NRK, MAP2K1, ASIC4, FXYD4, OR10V1, CAMK2D, KCNV2, SCN2A, RET, GPR107, CDC42BPG, CASR, OR4Q3, SPHK1, SCNN1D, OR2T27, SLK, UCKL1, GRIN1, ITPKA, TAS2R31, OR10G7, STK17A, OR10P1, MAP3K12, MARK1, EPHA8, GLP1R, GRIN3B, CACNB1, FXYD1, DRD5, STK31, ULK3, OR4K5, PKD2, PINK1, OR9Q1, STK32C, MAP3K5, MAP4K2, GPR21, PSTK, OR7C1, FRK, OR6B1, TAS2R8, GRK3, RPS6KA4, MYLK3, PKDCC, GPR31, TSSK4, KISS1R, MAST3, ALPK1, CFTR, CACNA1F, ROR2, GPR142, CKMT2, NEK4, GPR179, OR4K15, OR52K2, PRKACG, RIPK4, PRKX, OR1L6, NME5, OR10H4, PRKAB1, OR4F6, CHRNA4, OR56B4, MAPK13, MAP3K7, OR52D1, AGTR1, FER, ITPR2, DRD3, CRHR2, OR8U1, TAAR8, OR6K2, CALCR, OR5M11, OR5D18, NMRK1, CSF1R, OR52I1, OR5H1, YES1, CNR2, GABRP, ACKR3, CHRNA6, ETNK1, CDK19, ADORA3, ADRB1, GABBR1, MUSK, ASIC5, OR13A1, TAAR9, PIKFYVE, OR52P1, OR2T4, NAGK, KCNH3, OR1E1, GABRD, NTRK1, OR5K4, SCN3A, OR4L1, CYSLTR2, IKBKB, NME3, HVCN1, CYBB, P2RY8, TAS2R40, ADRA2B, CLCN5, KCNV1, KCNJ15, OR11H1, ERN2, OR1D4, PRPS1, HCN4, MAPKAPK5, PDGFRB, ASIC3, OR4C6, OR4M1, GNRHR, HRH1, AK4, CMPK1, PLK3, OR5F1, OR4X2, RYR1, NEK9, ADRB3, ROCK2, CMPK2, OR2M3, OR1L8, FYN, SSTR1, GABRA3, GPR160, KCNE1, KCND3, PNCK, PTGER3, OR56A4, DGUOK, OR1A1, CDC7, GPR87, OR4A5, KCNN3, OR5K1, GLRA1, OR5C1, OR10H5, KSR1, ABL1, CALHM3, LCK, CACNA1G, ZAP70, OR3A3, KCNE2, RIOK2, ALPK2, HTR2A, ADGRD2, CASK, PRKCG, OR2T6, MLC1, GLRA2, OR51F1, HCRTR2, RXFP3, PDPK1, OR5AN1, ADORA2B, STK32B, KCNG1, FZD4, ITPKC, VN1R3, OR8B8, GRK4, PCK1, OR6B3, OR10G2, OR7C2, CHRNB3, FGGY, PDXK, KCNC1, TAS2R20, LRRC52, ADORA2A, PRKCI, GUK1, PAK2, ATM, GPR156, GRM4, OR10C1, MAPK9, GPR162, CLCN4, ILK, DCLK1, PLK5, CDK11B, CDK3, OR5H2, CALCRL, TK2, PRKD2, COQ8A, CHRNB4, NEK8, GABRA4, PXK, LRRC55, CAMKK1, NTSR2, INSR, CSNK1A1, VRK3, TPRA1, FCSK, DRD4, OR8S1, HUNK, OR2I1, KCNK6, CACNA1A, FXYD3, ULK1, MOK, DYRK2, CSK, MAP3K13, OR5M9, KCNJ2, KALRN, FGFR3, ACKR2, HTR7, PTGER1, ERBB2, PIP5K1B, STK11, OR5H14, STKLD1, SYK, PIK3CG, GPR135, RHO, OR14A16, CACNB4, AKT3, BEST2, OR1L3, AVPR1B, CALHM1, OR10R2, OR4N4, OR2B6, OR6B2, TTYH3, TBCK, MAP3K1, ADGRF3, PRKAA1, CNGA3, PBK, OR13C9, BMX, AMHR2, F2R, LMTK1, PIK3CA, CHRNA9, OPN5, P2RY14, KCNQ3, OR1Q1, CSNK1G3, OR4K13, ADGRE2, TAAR1, TRPC1, NRBP1, TAAR6, TP53RK, OR2J3, PAK6, OR51F2, KCNJ8, OR10AG1, TAS1R2, CLIC1, OR6C6, S1PR5, OR5M8, WNK2, OR10X1, TRPM4, GRIN2D, CDK9, BRSK1, IKBKG, NTRK2, MAS1, OR1S1, LPAR5, TAS2R60, OR4D6, GPER1, MAS1L, UCK1, GABRG2, OPN1MW, OR13C8, CNGB1, OR4C3, EDNRA, NEK5, CHRNA3, GABRG3, KCNQ4, OR11G2, KCNK16, OR5AP2, ACKR4, PIM2, EPHB2, P2RX4, CDK11A, NPR1, ADGRL4, OR6X1, OR3A1, TIE1, RIPK2, SCN3B, OR10D3, KCNE3, RNASEL, GPRC6A, P2RX7, IKBKE, GPR20, OPN3, OR12D2, FFAR3, CHRNA1, PIK3C2A, OR52A1, SHPK, AVPR2, OR10J5, RPS6KA5, LGR4, TMEM63B, DTYMK, C3AR1, GRIA2, OR13C2, TAS2R9, KCNJ6, MCOLN2, KCNB2, GPR119, OR1E2, CNGA2, GPR27, RPS6KC1, TRPM6, OR2J1, P2RY10, GPR85, PTGDR2, MAPK15, MAP3K11, NME4, ERBB4, SCN7A, OR5B2, ITPR3, PRKG2, OR2B2, OR2T2, RSKR, HK3, CHKB, RPS6KB2, CLCN2, C5AR2, XCR1, PLK1, KCNN4, IP6K3, OR2C3, STK36, SSTR5, ASIC1, OR10A4, ADGRF1, OR52A5, ADGRL1, OR4F15, SCN8A, OR8G1, OR8K5, HTR3A, OR1J4, PRKCB, CACNG1, OR6P1, ERN1, ADCYAP1R1, OR4C12, OR4F5, OXSR1, PIK3CB, OR52B6, IP6K1, OR5B3, P2RX5, GPR45, S1PR1, OR5M1, SUCNR1, OR2M2, ACKR1, OR4D2, GPR35, SMO, GK5, KHK, GRIK4, OR6C2, DGKA, STK32A, BDKRB1, GPR37, COQ8B, TMC5, CX3CR1, MAPKAPK2, CATSPER2, FGR, KCNJ18, MYLK2, PIK3C2B, CDK17, GPRC5C, KCNJ1, KCNA10, CHRND, KCNK4, TMC6, EPHA6, F2RL3, OR10S1, OR4K2, KCNC4, OR4A15, OR4P4, OR51A4, OR5L1, OR51V1, SBK3, TESK2, OR7E24, VIPR2, ACVR2B, KCNJ4, PKD2L1, LIMK1, PFKL, NPY5R, ADGRF5, LRRC26, RPS6KA1, NEK6, FZD6, SRPK3, CNR1, OR8B12, TAS1R3, NEK11, TRPC3, GSK3A, PAK4, TPK1, NEK2, KCNS2, KCNA3, LHCGR, HCAR2, CSNK1G2, GK2, GCGR, NPFFR2, CXCR2, OR2G6, DRD1, GSK3B, TACR3, OR56B1, CATSPER3, OR14A2, NIM1K, OR2H1, CHRNA5, CDK1, ADRA1D, GPR146, OR9K2, PRPS2, OR7D2, PANX3, NPBWR2, TNNI3K, CAMK2A, ACVR1C, GABRA2, KCNB1, OR2T10, BMPR1A, OR11H2, SSTR3, MARK4, OR8J2, KCNMA1, GPR75, GRIN2A, CNGA1, FFAR1, OR1D2, TAS2R38, OR10H1, CSNK1A1L, KCNH4, CDK6, CALHM5, OR2AP1, CAMK4, PFKFB2, MAP4K3, FZD7, HTR2B, PKM, MAPK4, OR13G1, GPR157, OR5P2, GABRR2, TRPC5, HTR3D, OR4E2, CACNG5, KCNN1, ADPGK, CDK13, TAOK3, HTR2C, GPR6, ADGRL2, KCNS3, ADGRG7, OR7G2, DCLK3, GPR3, GABBR2, ROCK1, OR2F2, TK1, PDIK1L, ADGRD1, OR11L1, OR2L13, MAP2K6, LMTK3, VN1R4, KCNN2, GLP2R, P2RY13, EPHA7, RPS6KA6, GPR132, OR13C3, GPRC5D, P2RY1, OR52L1, CLK1, OR2A2, PRKRA, EPHB6, NME1, CLCN7, OR51E2, BEST3, KCNT2, ADGRA1, MAPK11, GALR2, TAS2R1, DGKH, BMPR2, GRID2, OR10G9, OR6M1, MAPK14, OR6C65, OR52H1, CCR10, WHR1, PRKCZ, KCNAB2, PKN3, GPR153, PROKR2, GPR19, OR4F21, PI4KA, HIPK1, TNIK, OR1N1, KCNJ10, TMC3, AURKC, OR52E4, CHRNA10, CLCC1, GHSR, OR52N5, CAMK1D, OR2W3, OR2V2, TAOK1, OR52E6, AURKB, SCN2B, EDNRB, SCN1B, KCNIP4, CHRNG, KCNK9, CDK5, OR2T12, TTN, PIK3C3, OR11H6, SCYL3, TRPM2, SMG1, OR52B2, PAK3, CACNA1I, KCNMB2, SSTR2, HIPK2, GRIK3, OR5B17, MAP2K3, GPR37L1, KCNH8, OR6K3, PIK3R4, CACNA1S, OR51A7, MC4R, MVK, RPS6KB1, OR2AG1, CSNK2A1, IRAK2, TEC, OR2D3, KCNIP3, OR4F17, MTNR1B, SRC, TAS2R30, CLCNKA, CCR3, CACNG7, PANK1, GRIA3, OR52B4, GPR171, OR5AS1, MAP3K6, KCNA6, CELSR3, KCNG2, MRGPRX3, MET, CLIC4, OR2L8, TMC8, OR10G8, HRH3, UTS2R, KDR, CAMKV, GALR1, TRPM1, SCN4B, CHKA, CDK16, TAS1R1, OR51L1, PFKP, STK38, FFAR4, OR52E8, CLIC3, BUB1
Column: Table1.xlsx-S2-Unnamed_2

Genes (114): CDK13, SGK1, CCR1, PFKFB3, MKNK1, CXCR2, MAP2K5, NME4, MAP2K6, PCK2, TRIB1, GPR183, CDK14, FGR, PTK2B, CCR7, CSNK1G1, CLIC1, TMEM63C, IPMK, LATS2, MLKL, CLIC2, HK3, ACVR1B, GK, S1PR5, MERTK, TRPV5, FES, IGF1R, MAP3K1, NRBP2, CLIC4, STK39, P2RX4, PRKCD, ADCK1, LIMK2, MCOLN1, IRAK3, CDK6, KISS1R, PRKX, GUCY2C, SRPK1, ZAP70, CACNA1E, SLK, PIM3, FYN, BLK, CAMK1D, ATM, CACNB2, P2RY14, GPRC5C, PTGER4, PGK1, SPHK1, GUK1, GPR141, CDK1, CX3CR1, ERBB3, TK1, CSF1R, DYRK2, KCNJ2, LGR6, LTB4R, PFKL, ADGRE1, JAK3, GPR18, TNIK, GPR160, ADRB2, PXK, PASK, ITPKB, STK3, RPS6KA5, PTGIR, C3AR1, PFKFB2, PIK3C2A, BMX, MAPK14, PKM, SSTR3, HVCN1, FPR1, PTGER2, PTGDR, FPR2, P2RX1, JAK2, FGFR2, CALCRL, RIOK3, KCNMA1, KCNJ15, WNK2, GPR84, DSTYK, TRPM2, FFAR2, MCHR1, LPAR5, CYBB, MAP3K8, EPHB1, HCK
Column: Table1.xlsx-S6-Table_S6_Details_of_570_binding_pockets_used_for_molecular_docking_analysis; Table1.xlsx-S14-Unnamed_3

Genes (781): NEK3, RIPK4, CLCN3, WNK1, CACNA2D2, RPS6KL1, PRKD1, ROCK1, GRM2, TMC4, IKBKB, SCN4A, P2RX5, CLIC5, FGFR4, GPR83, TMEM63A, PIM3, FLT1, MAPK1, LRRK2, ANO6, PRKAB1, TBXA2R, RPS6KA4, MAP3K8, HIPK2, CDKL1, GPHRB, ATR, FGFR2, PANK2, KHK, TSSK6, ULK3, RIOK2, ALPK2, RIOK3, ACVRL1, CDK12, EPHB3, CXCR6, GPBAR1, PDK2, STK38L, LMTK1, PLK3, PKN3, PRKCI, FPR2, XYLB, PRKAA1, GPR85, CNGA1, CDK11A, KCNIP4, OXSR1, ERN1, GPR160, CCR4, UCKL1, STK32C, CNR1, SCNN1D, GPR25, OXER1, CSF1R, CCRL2, CCR9, BEST4, DRD4, SIK1, RXFP2, NEK10, CHRNB2, MAP3K13, TACR2, CACNG8, TESK1, GPR171, STK35, TLK1, P2RY13, PTAFR, CACNA1H, IDNK, SPHK2, OR10AD1, NEK11, ANKK1, LPAR5, PRKCB, TRPV1, RIPK2, ASIC3, FZD8, ABL2, MERTK, WHR1, FZD3, PTK7, CDK20, TK2, ADCK5, P2RY11, HIPK1, CX3CR1, PIP4K2A, CHKB, PTGDR2, DCK, ZAP70, TRIO, MAPK3, MKNK2, ACVR1C, CDK13, KCNMB1, TEK, TNIK, AURKA, STK25, GABBR1, TMEM38B, KCNQ5, C3AR1, FZD7, FLT4, PASK, KCNMA1, CSNK1A1, CDK18, ADRA2A, PIK3R1, PANX1, CSNK1G2, NRBP2, MLKL, KCNE1, PRKG1, PXK, PKDCC, ALPK1, P2RY2, SUCNR1, GPR146, MAPK8, KCNN3, TTN, MAST2, S1PR5, CDK11B, TXK, PLK2, TRPV5, EIF2AK2, CLCC1, DYRK1B, FXYD7, PRKD3, PTK6, RPS6KB2, SCNN1A, INSR, SSTR3, GUCY2D, EPHA4, CACNG6, TRIB3, SCN5A, WEE1, PRKCD, TRPC1, RYK, ULK2, SCYL1, ERBB2, CLCN7, MAP3K11, CDK9, STK24, CSNK2A1, LMTK3, FGR, P2RY6, CXCR5, AKT1, PKDREJ, RPS6KC1, MYLK, MAP3K7, STRADA, GALK2, TRPM2, MAP4K5, MAST3, CCR8, CSNK1G3, TPCN1, HVCN1, NME6, CHRNE, DGUOK, SRPK2, STYK1, CACNB3, PIK3CB, SIK2, EPHB4, FN3K, PHKG1, TMC2, CALCRL, HCAR3, IKBKE, VRK2, GPR132, MOK, AKT3, CDK8, VIPR1, PKD1L1, NEK7, GUK1, CHRNB1, CACNA1E, GPR17, MRGPRE, WNK2, GPR137, MAP3K9, TMC8, PANK4, SCN3A, AK3, MARK2, PTGIR, IRAK2, PAK2, BMPR1A, ITPK1, CYSLTR2, TSHR, GPR107, MTOR, NME1, ITPR2, DTYMK, TK1, GPRC5B, UCK2, F2RL3, ADCK2, F2R, CHEK2, XCR1, BMPR2, PRKG2, CSNK1E, HCAR2, TTK, PRKCA, MATK, GPHRA, HRH1, UHMK1, FES, OPRL1, DAPK3, GPR18, NEK6, CXCR1, TRPV6, CDC7, CMPK2, MINK1, GUCY2C, TRPC6, SHPK, MAPK6, TRPC3, CDK3, ITPKC, DYRK4, OR52K1, TYK2, TESK2, ETNK1, CSNK1A1L, EPHB2, STK36, HCAR1, ADRB1, KCNK5, SCN2B, P2RX1, CAMK1D, ILK, TEX14, CELSR2, TEC, PTGDR, TGFBR1, FFAR2, CSNK2A2, GPR75, CACNA1I, FGFR1, NADK, CCR5, MAPK11, TRIB2, MAPKAPK3, RAF1, PRKCE, NAGK, CLCN6, NMRK1, LGR4, NUAK2, STK40, BRSK1, S1PR1, GRIN3B, TPK1, GK5, TAS2R20, STK32B, GRK4, STK3, PSTK, IP6K2, CALHM1, OR2B6, PHKG2, MKNK1, ULK1, KCNQ4, PIK3C2A, SRC, ACVR1B, HRH4, IRAK4, MAP3K3, CAMKK2, CELSR3, DGKQ, IRAK3, ASIC1, CAMK2D, UCK1, PKN1, KCNA2, MAP3K14, PIP4K2C, ERBB3, MAK, SIK3, ROCK2, ADORA1, CDC42BPA, RIPK3, GPR183, OR52K2, CATSPER2, PRKCH, SBK1, PIM1, PIEZO1, KCNQ1, KCNE3, PFKM, EPHB1, BEST3, KCNAB2, LGR6, LIMK1, KCNG1, ACVR2A, YES1, KCNK7, PDK1, PLLP, ATM, PRKCQ, KCNH8, GIPR, TNK2, LPAR6, GPRC5C, ACVR1, SLC26A1, F2RL1, CACNA1C, MCOLN2, OPN3, KCNJ12, ABL1, MAP4K4, CDK10, CACNA2D3, CDK14, PRKCZ, NEK9, PKD2L2, GALK1, HK2, PLK1, FASTK, PIK3R4, RPS6KA2, KCNMB3, EPHB6, GPR84, NMUR1, TMC6, HTR3A, MCOLN1, CCR2, TPRA1, TSSK4, TIE1, CLCN2, SNRK, PTK2B, GRIN3A, C5AR1, EPHA1, MAPKAPK5, FZD5, ITPKA, STRADB, PAK1, CXCR2, KCNA6, TGFBR2, SCN8A, CLIC4, NME3, AURKC, PRKD2, OXTR, GPR162, CHEK1, GRK6, TNK1, MVK, KCNMB4, DDR1, GSK3B, NME4, MAP4K1, TMC5, ACVR2B, P2RY12, PINK1, MCOLN3, RYR1, FXYD5, MAP3K1, EFNA1, GABRD, CHRNA2, SPHK1, STK39, GPR15, HKDC1, TAS2R60, BCKDK, GPR157, RPS6KA5, ADORA2B, SLK, FN3KRP, CDC42BPB, CNR2, CACNA2D4, SCN4B, GRIK4, HTR6, HK3, CCR6, KCNT1, SMG1, CMKLR1, TTYH3, DYRK1A, FXYD6, BRAF, MAP3K5, FZD1, CLIC6, EIF2AK1, TAOK3, PI4K2A, GPR42, CKB, PRKRA, RIOK1, DAPK1, TBK1, ADCK1, MAP3K2, RYR2, MAPK13, DMPK, SCYL3, CDK4, PTK2, CNGA4, PTGFR, LPAR1, FER, EIF2AK3, ROR1, CLIC3, TBCK, MLC1, RPS6KB1, FZD2, PDK4, RPS6KA1, PIP5K1C, LTB4R2, CACNA1A, MAST4, ANO2, FYN, PIP4K2B, MARK4, GLYCTK, PKD2L1, FFAR4, CSNK1G1, HCN3, GPR153, OPN1SW, NEK1, P2RX7, GPR19, SMO, KALRN, PAN3, BRSK2, FLT3, IPMK, AK1, TRPV2, DAPK2, MAP3K6, EIF2AK4, KCNS1, PFKP, CAMKK1, CRHR2, TRPV4, TTBK2, P2RY1, CHUK, MAP2K5, TRPV3, LIMK2, BLK, PEAK1, GPR68, KCNN4, CDKL3, LPAR2, TMEM63C, CLK4, FPR1, PIK3CG, PAK6, TAB1, GABRR2, LRRK1, KCNB1, BEST1, VIPR2, MC1R, TPCN2, GPR135, S1PR3, ULK4, PFKFB3, S1PR2, LMTK2, CCR7, CDK17, KCNA3, NTSR1, AK4, MAPK7, SGK3, CCR3, GCK, AK5, PIP5K1B, PFKL, GRIK1, CELSR1, PTGER4, LATS2, MAP4K2, RNASEL, PTGER2, PIK3C2B, PFKFB2, TTYH2, MAPK14, TMEM38A, VN1R1, MAP2K3, PKD2, RBKS, GPR141, GPR20, MASTL, GPR27, MYLK4, DYRK2, ROR2, MAP3K4, ADORA2A, CHKA, PIKFYVE, CACNB2, FGGY, CKMT2, BMP2K, STK4, MAPKAPK2, CDK7, ITPKB, CAMK4, AURKB, CACNB4, IGF1R, PIK3CD, STK11, KCNAB1, ITK, TRPM7, NEK8, OR6N1, LPAR3, AXL, GAK, EPHA10, P2RY14, CHRNA10, DCLK2, CCR1, ADORA3, MYO3B, OR52N4, LTB4R, CCR10, KCNK6, TAS2R14, TAS1R3, PDXK, CLCN1, AKT2, CSNK1D, KCNJ15, NRBP1, FFAR3, MAP2K4, CALHM2, CAMK2G, OBSCN, SCN9A, HCK, PRP4K, KCNJ2, AK8, MCHR1, JAK3, CKM, CDK2, LYN, CDC42BPG, PIP5K1A, TRPM4, PI4KA, FZD6, TAS2R4, KCNG2, DSTYK, P2RX6, KCNC3, CXCR4, CMPK1, P2RX4, TMEM63B, HK1, STK38, PANK3, ADRB2, SYK, KSR1, OR13A1, CSNK2B, KCNH2, ITPR3, MAP2K1, PANK1, JAK1, SPEG, GPR35, VRK3, CDK19, GRK7, TAS2R5, S1PR4, SLC26A6, VRK1, DGKH, KCNJ10, RIPK1, OR10G2, MAP3K12, KCNH3, OR7D2, STK17A, AK2, HIPK3, TRIB1, STK33, MAP3K10, ITPR1, MAPK9, HTR3B, CERK, KCNC4, KISS1R, STK17B, GPR55, CAMK1, GLP1R, JAK2, GRIK3, ADPGK, PIK3CA, STK31, MARK3, ALPK3, CSK, FPR3, PTH2R, PCK2, SGK1, CDK6, ADK, TRPM6, ORAI1, MAP2K2, KCNJ11, NEK4, PAK4, STK10, TP53RK, RET, KCNK13, GRK5, KCNAB3, CDK15, CATSPER1, CACNA1D, NUAK1, PIK3C3, GRIN2D, GPR3, OR2W3, GPR65, SRPK1, PANX2, GPR161, KCNK17, KCNIP2
Column: Table1.xlsx-S7-Table_S7_Instrumental_variables_IVs_identified_from_eQTL_dataset_for_druggable_GIKs_used_in_Mendelian_randomization_MR_analysis

Genes (46): PIK3C2A, SPHK1, F2R, PTGER2, IGF1R, NRBP2, P2RY14, MAPK3, CXCR2, BLK, DAPK2, EPHB1, KCNJ15, PTK2B, FPR1, LGR6, MAP3K1, SSTR3, IPMK, LATS2, TRPV5, PCK2, ADCK1, LPAR1, KISS1R, NME4, P2RX4, PTGIR, TMEM63C, MCOLN1, ZAP70, WNK2, DSTYK, GPRC5C, CACNB2, CSNK1G1, CDK13, FGFR2, GUK1, GUCY2C, MCHR1, PFKL, CALCRL, HCAR3, MAP2K5, ERBB3
Column: Table1.xlsx-S8-Table_S8_Mendelian_randomization_MR_results_of_druggable_GIKs_on_sepsis_corresponding_to_Figure_2; Table1.xlsx-S9A-Table_S9A_Results_of_colocalization_analysis_between_significant_druggable_GIKs_and_sepsis_outcomes_corresponding_to_Figure_S2

Genes (45): FGFR2, KISS1R, EPHB1, CDK13, CSNK1G1, P2RX4, PIK3C2A, TRPV5, PTK2B, BLK, CALCRL, CACNB2, NRBP2, IGF1R, DAPK2, ZAP70, LPAR1, MAP2K5, IPMK, CXCR2, WNK2, LATS2, SPHK1, GPRC5C, TMEM63C, KCNJ15, MAP3K1, GUK1, PFKL, HCAR3, NME4, ADCK1, PTGIR, MAPK3, GUCY2C, ERBB3, F2R, LGR6, FPR1, MCHR1, MCOLN1, PTGER2, DSTYK, P2RY14, PCK2
Column: Table1.xlsx-S9B-Table_S9B_Results_of_summary_data-based_Mendelian_randomization_SMR_analyses_between_significant_druggable_GIKs_and_sepsis_outcomes_corresponding_to_Figure_S3; Table1.xlsx-S9B-Unnamed_2

Genes (6): ERBB3, EPHB1, GUK1, IGF1R, SPHK1, NME4
Column: Table1.xlsx-S9C-Table_S9C_The_pQTL_replication_results_of_significant_druggable_GIKs_on_sepsis

Paper: PMC12318984 (part 1 of 6)
